Paper: PMC11530573
Source: Rummagene, which extracts columns of genes from supplementary tables. Genes are given as human symbols even where the study used another organism, and not in the table's order.

Column: 41467_2024_53613_MOESM1_ESM.pdf-1-Upstream
Genes (32): MEF2D, KLF15, ZBTB17, HEY2, HDAC1, ZEB1, TWIST1, NANOG, ZEB2, FOXO3, KDM5A, NUPR1, NEUROD1, FOXN4, PAX6, CDKN2A, MXD1, MYCBP, RBL1, SMARCB1, KDM5B, CREBBP, CCND1, OTX2, HDAC2, MYCN, SMARCA4, E2F1, EN1, TCF3, E2F6, POU5F1

Column: 41467_2024_53613_MOESM1_ESM.pdf-2-MYC
Genes (20): ZIC2, POU4F2, MED1, SMAD7, TFAP2C, HOXA10, MYCL, HAND2, BMI1, REST, HNF1B, MNT, TRIM24, ZNF217, EPAS1, E2F2, MAX, SIN3A, TAL1, E2F3

Column: 41467_2024_53613_MOESM1_ESM.pdf-3-Upstream_Regulator
Genes (20): STAT1, HIF1A, EHMT1, TEAD2, MITF, PAX8, E2F3, MED1, E2F1, NONO, TP63, MYBL2, ATF3, MYCN, TFAP2C, MYC, RELA, CTNNB1, YAP1, SREBF1

Column: 41467_2024_53613_MOESM1_ESM.pdf-4-MYB
Genes (24): POU2F2, NANOG, WWTR1, GATA4, ZNF281, RELB, NCOA3, SP1, MYCBP, NFKB1, EPAS1, SMARCA4, EZH2, MYOCD, ID1, CTNNB1, POU5F1, KDM3A, SRF, TCF4, FUS, FOXM1, CREB1, STAT3

Column: 41467_2024_53613_MOESM1_ESM.pdf-5-Upstream_Regulator
Genes (18): LEF1, NOTCH3, MYC, HDAC6, ATF4, SMAD3, NEUROG3, HOXA9, SOX11, HNF1A, CTNNB1, KLF4, KMT2D, GFI1, SRF, HIF1A, NKX2-3, TRIM24

Column: 41467_2024_53613_MOESM1_ESM.pdf-6-GLI1
Genes (34): STAT3, ARNT2, LMX1A, STAT2, PAX1, NFKB1, POU3F2, GLIS1, TFEB, OTX2, HOXC9, REST, IRF1, CDX1, GMNN, SIM1, EGR2, SMAD4, COMMD3-BMI1, SPDEF, MAML1, LHX1, FOXO1, SOX1, ZNF217, LMX1B, NLRC5, TP53, PRDM8, CEBPB, SIX5, SOX3, IRF7, GATA3

Column: 41467_2024_53613_MOESM1_ESM.pdf-9-Unnamed_0
Genes (29): RXRB, IRF2, GRHL1, NANOG, NR3C1, MYC, MAX, ARNT, NR3C2, PPARA, MXD1, NKX2-2, MEIS1, POU3F2, SREBF1, MEF2A, TRIM3, POU5F1, FOXA1, JUN, PAX6, NEUROD1, NPAS2, ZNF711, CREB5, LIN28A, ZEB1, ROBO2, GAPDH
